Paper: PMC13506826
Source: Rummagene, which extracts columns of genes from supplementary tables. Genes are given as human symbols even where the study used another organism, and not in the table's order.

Column: Table1.xlsx-Table_S7-Supplementary_Table_S7_UA-related_targets_identified_from_the_ChEMBL_STITCH_and_SwissTargetPrediction_databases_corresponding_to_Figure_6A
Genes (415): COXFA4, C3, PRKCQ, MT-CO1, GCNT1, KCNC1, AGPAT1, FGFR1, POMGNT1, LBR, AGRN, ACOX1, DGAT2L6, PROC, CCL11, C1GALT1, PARP1, ATP6V1C1, PRKCZ, CCR1, PRTN3, PKN3, GPAT4, CTSA, STK24, GGCT, COX15, PPARA, POLR1C, ADPRS, SLCO1B1, MAP1LC3C, MYOC, HSP90AA1, YES1, CYCS, PKN2, KMT2A, CCL2, SOAT2, ABCC11, GABRR1, CYP1A1, ERBB3, SSU72, DNAJC10, MTHFD1, CCL17, CROT, GSDMD, GPR50, CCR10, GRAMD1C, CTRB1, ABCC1, GSAP, ADGRG5, PLA2G15, CBLC, PLCB3, RFC3, ANKRD52, CSF1R, NR3C2, HCFC1, MBOAT1, PF4, DNAJC7, F5, PLA2R1, MAN2B1, ZMYND8, UQCRC1, MRC1, BCAT1, PRKCSH, CCNC, CLEC4E, THRB, GPRC5A, SEC24C, NIPSNAP3A, MBOAT4, ERBB2, AGPAT5, GNAO1, FCER2, POFUT3, MT-CO3, VEGFC, MAP2K7, ADGRF1, CCR3, SHH, PLCG2, FGF23, COX6B1, MTARC1, ADGRG3, ELOC, MAPK9, MOGAT2, RFC4, TMTC3, CXCR5, YWHAG, SC5D, TM7SF2, COG2, GNPAT, UBC, POTEE, NAT2, COX14, SOAT1, LPCAT1, TRDMT1, PSAP, MOS, CCL5, PRKCE, ABCC4, THRA, CYC1, ICMT, CHST4, CPT1B, LTB, INF2, AURKC, LPCAT3, LY75, COMT, NCS1, DDIT3, FTO, EIF3C, ENO1, UCHL5, HLA-C, OGA, ABCC3, CCR8, ERBB4, PACSIN2, OSGEP, ABCC10, CD209, S100A11, PPP2CA, LRAT, MAP3K8, HINT1, PRKD3, UBE2C, ROS1, RFC2, OLR1, MET, PTPRCAP, NME2, JUN, CBL, DNAJC9, TGM2, CTSG, PRKCI, ACKR2, CCNO, ALDOC, SIAE, GRIA3, LCK, LTF, SMARCC1, CTBP2, HRAS, PIP4K2A, CXCR1, PIGO, GUCY2C, LCLAT1, GABRR2, IFIH1, PCMT1, PORCN, DGAT1, UBE2O, ADGRG6, CXCL10, LIPC, PRKACB, MARCKS, ADGRG1, BIRC2, MOGAT3, AWAT2, CXCL8, PRKD1, COX5A, RAF1, INO80C, FOS, PRKCA, CCR9, GAK, TNNC1, APOC3, PTPRC, MRM1, KRAS, GPRC5D, MYLK3, CLEC6A, SRPK2, CCR5, ELAVL3, POLD3, GPRC5B, EGFR, RORC, PPIC, MACROD1, CX3CL1, PCK1, ADGRD1, AGPAT2, NSUN6, MACROD2, ITGA3, VAPB, NOLC1, UQCR10, STK4, CXCR2, H3C13, CD69, CRAT, PRKACG, PGR, COX4I1, AWAT1, NR2C1, MGMT, RACK1, PCLAF, TNC, RTN4, TNS4, MERTK, CD207, PDGFB, FYN, CSK, CCR2, HSP90B1, ABCC2, MARK1, ABCC8, CXCR6, PTPRO, MARK3, AKT1, SEC63, PAK2, NSUN3, PLCB1, BMP1, PLA2G4C, CXCL2, OGT, TRAP1, FER, SMC4, MTARC2, CCRL2, COLGALT1, ATP5PO, CCL22, COX6A1, CXCR4, MAPK8, CCR4, PKN1, IGF1, STK3, OARD1, FGR, HABP2, PGC, FBL, CCR6, B3GNT6, CA2, H4C4, TFB2M, SCP2, BIRC3, CRK, RFC1, SRC, HK3, WDR6, TAOK2, HCCS, FES, B3GNT3, SMPD2, NRDC, MYB, CLEC4C, NSUN5, DNAJC5, CTDSP1, RAB8A, CHAT, CLEC7A, CFTR, FIBCD1, NOS1, MT-CO2, PLCG1, THPO, ABL1, SORBS1, RAD23B, ARSA, KCNC2, MYH14, NR2C2, LMNA, CXCR3, CTSK, MYCBP, NPPA, ACKR3, AP2A2, DGAT2, FERMT2, UGT1A3, AR, ABCC5, COX5B, ATP6V0C, PFKP, TARBP1, MYC, HSP90AB1, GANC, CTRC, APP, NTRK3, SMG1, NPR3, CDK9, PRKCG, GPRC5C, CCR7, CPT1A, YWHAZ, PRKCB, COX6C, CCL7, PRKACA, CXCL12, LOXL4, NUDC, PTPRR, TNF, REL, SMARCC2, MSMO1, PPARG, MPL, YWHAB, CPT2, RBBP4, CFLAR, NSUN2, RFC5, PRKCH, DNPH1, PPARD, CX3CR1, UQCRC2, ADGRG2, DNAJC13, MBOAT7, UQCRB, CTSC, GPRC6A, CLEC4M, PSPH, MAP2K4, NR3C1, ASGR1, NOP2, PCIF1, LTBR, NLRP1, PLCD1, KDM8, LTC4S, KITLG, MAPK10, KIT, ABCC6, GPAT3, BECN1, PRKCD, CRYGC, PRCP, ABCC9, RET, MBL2

Column: Table1.xlsx-Table_S7-Unnamed_1
Genes (10): H4C2, H4C16, H4C13, H4C5, H4C9, H4C8, H4C3, H4C6, H4C11, H4C12

Column: Table1.xlsx-Table_S7-Unnamed_2
Genes (12): ACHE, ADORA2A, BRDT, BRD4, ADORA2B, ADORA1, BRD3, BRD2, GDA, ADORA3, KCNH2, PNP

Column: Table1.xlsx-Table_S8-Supplementary_Table_S8_VC-related_genes_identified_from_the_GeneCards_and_OMIM_databases_corresponding_to_Figure_6B
Genes (564): MYH11, CASP3, PTCH1, PTH1R, KCNK3, MFAP5, STN1, PPT1, OLR1, GALC, TERT, TIMP1, SERPINC1, SOS1, NOS2, ABCA1, MFN2, SOST, VIM, APOA2, AXL, PON1, SLC2A1, TMEM126B, SPARC, PHEX, NFKB1, GLA, EIF2AK3, MYOCD, LOX, JUN, VCL, ANGPT1, APOE, NR3C1, FGA, VDR, NPPA, CDH5, PTK2, WT1, CSF2, PLA2G6, HTRA1, ITGB2, PSEN1, VEGFC, BSG, COL4A2, EPAS1, CD40LG, PTEN, MAPK14, TSC1, PROC, ELN, PDGFA, VTN, CA2, FAT4, VHL, COL1A1, NR3C2, KDR, CYBA, EP300, IL18, TH, POLG, IL13, ACTA2, NRAS, ERCC8, ATR, SLC34A1, ACVRL1, FGF8, TAGLN, XYLT1, MED12, CNN1, CCND1, GJA4, AP1S2, TBX1, PTGS1, PFAS, STAT3, GJC2, SCARB2, MPO, DMP1, BMP4, PCNA, SLC34A3, PIEZO1, HIF1A, GATA6, IFNA1, MMP1, PLCG1, COL4A1, TIMMDC1, COL5A1, COL2A1, F3, PEX7, DHCR7, NDP, DCHS1, EFEMP2, ECM1, LRP1, AHSG, MEFV, TNF, PDCD10, RBBP8, EPHB4, PPARG, CASR, NPC1, LYN, CACNA1C, PTPN11, ADIPOQ, IGF1R, FGF2, MAPK1, ATRIP, CXCL8, NOTCH4, APP, CMPK2, GGCX, PDGFB, SHOC2, MAPK3, FGF23, PRNP, HLA-DQA1, HGF, DSG1, SERPINA1, COL1A2, PSAP, TSC2, TGFBR2, BMP6, TNFRSF11A, ELANE, IBSP, SPRED1, ABL1, SPP1, CTC1, NPC2, TGFBR3, REN, CSF3, TUG1, EGF, GAS6, CALCA, GSN, COL3A1, MMP3, PXDN, GBA1, SYK, NFE2L2, ANXA5, BMP2, CCL2, DAG1, IL1A, MFF, KNG1, PECAM1, CTSH, APOB, HMOX1, SMAD3, AGT, ITGAM, NOTCH1, IFIH1, RNASEH2C, HMGCR, ELAC2, CFH, NHP2, ABCC2, CTSB, CDKN2A, FOXE3, TRPM6, F13A1, GLMN, CETP, RAC1, RNF213, MMP14, MT-ND1, SMAD2, CTRC, FGFR1, TREX1, TRPV4, GNAQ, SOD2, SKI, PINK1, HLA-DQB1, ATP13A2, VPS13A, NLRP3, GATA5, LIPA, LMNA, ADAR, CD44, PARK7, SERPINF1, CREB1, EOGT, PLOD1, RBPJ, PIK3CG, TLR4, MGP, GATA4, SUFU, NFKBIA, NAA60, SMARCAL1, BCL2, ACVR1, LMNB1, TNFRSF21, RHOA, SPINK1, XDH, FBLN5, DDR2, TAB2, HSPG2, CD40, BMP7, MT-ATP6, PDGFRB, SOX9, AGTR1, LOXL3, PPARA, RAF1, HRAS, PCSK9, PRKAR1A, VEGFA, PKD2, VEGFD, CYP1B1, ENG, SAMHD1, SLC39A13, F5, FLT4, SUCLA2, SERPINE1, DOCK6, CTNNB1, ALPP, CAT, RASA1, MAPK10, VWF, KLF2, TGFB3, CTSD, XPR1, ERBB2, CELSR1, FOS, ALB, ISG15, PEX5, POSTN, PCDH12, GNA14, ESR1, LRP5, ANKH, IL10, GJA1, PLAUR, PRTN3, ITM2B, TIMP2, STAT1, IL1RN, NTRK1, CDKN1A, NRROS, CCM2, SRF, SLC46A1, PANK2, JAK2, FBN2, TMEM107, S1PR1, WDR45, CCNH, SIRT1, FAM20C, CHMP2B, COX10, NOX4, BDNF, COL11A1, NOTCH3, THBD, NT5E, PLG, ARHGAP31, MAP2K2, PLAU, KARS1, MAP2K1, CBS, VCP, LDLR, USP18, SLC20A1, KL, CYP27B1, STAT2, TSPAN12, OCLN, FAR1, RNASEH2B, CST3, CCN2, SMPD1, ABCD1, COL18A1, SMAD9, TYMP, INS, FGFR3, ESR2, PAPSS2, SLC20A2, CYBB, FBN1, LSM11, XYLT2, CXCR4, SMAD4, ABCC6, APOA1, FLT1, PTH, ALOX12B, GCH1, POT1, IL4, PIK3CB, FGFR2, EDN1, ADA, ZBTB20, CFTR, CLDN5, NOTCH2, MMP2, CD4, SETD2, PDGFRA, KIF11, SORL1, PF4, MAT2A, PRKG1, CLPB, CSF1R, C1R, LPA, PPFIBP1, CAV1, FGB, ESAM, NKX2-5, MAPK8, PDE8B, JAG1, IGF2, TNXB, LPL, IL1B, JAM3, TIMP3, CD34, ROBO4, IFNG, AKT1, TP53, MDM2, SELE, ACE, ERCC2, EDNRB, GDF2, CXCL10, BRAF, B2M, SDHB, HSP90AA1, TNFSF11, GJA5, MAP3K3, RELA, SMO, MYLK, NPPB, SELP, CSF1, ICAM1, RNF125, F2, MAPT, MTHFR, MME, XRCC4, SAMD9, TREM2, NR4A3, PAX6, MT-ATP8, HEY2, PSMB8, TEK, ATP7A, GNA11, TGFBR1, ENTPD1, ITGB3, LZTR1, SMIM19, ATM, LEP, PAH, VCAM1, BMPR2, WRN, PIK3CA, BGLAP, AOC3, ITGB1, ALPL, CCBE1, ZMPSTE24, KRAS, MMP13, IDH2, THBS1, MMP9, BGN, NF1, TINF2, FAS, ADA2, EGFR, PLAT, EBP, COLGALT1, KEAP1, IGF1, FGF1, CD36, FARSB, LEMD3, NF2, NOS3, ADM, GATA2, DLL4, ARSA, TYROBP, GRN, GFAP, IDH1, PIK3R1, LBR, IL6, ANGPT2, ERCC6, HMGB1, ACTB, P4HA1, ACP5, DCN, TNFRSF1A, SMARCB1, MTOR, CXCL12, MYORG, AIF1, COL5A2, EPO, PSEN2, RIGI, GALNT3, TNFSF12, PRKN, SNCA, RUNX2, SOD1, ATP7B, RNASEH2A, FLNA, HIBCH, SMAD6, DNAH8, SQSTM1, PTGS2, EGR1, PRKACA, BORCS6, KIT, FZD4, SP1, MYC, ENPP1, SRC, MSX2, TGFB1, FOXO1, CRP, APOH, MET, TGFB2, FN1, PRKCA, PET100, TNFRSF11B, TARDBP, ITGA2, TTR, TCIRG1, GNAS, RNASET2, VEGFB, KRIT1, JAM2, INSR, SLC2A10, IGFBP3, DSP, AGER, PKD1, EDNRA

Column: Table1.xlsx-Table_S8-Unnamed_1
Genes (34): JAM2, NT5E, NRROS, APOLD1, FARSA, POT1, VEGFD, TNF, XPR1, VEGFA, TNFSF15, FLT1, MTHFR, COL3A1, ENPP1, ABCC6, VEGFB, STN1, SLC20A2, PDGFRB, VEGFC, ELMO2, VCAM1, JAM3, FLT4, MYORG, NAA60, VEZF1, PGF, CTC1, PDGFB, CMPK2, PCDH12, FARSB

Column: Table1.xlsx-Table_S9-Supplementary_Table_S9_Gene_lists_corresponding_to_the_Venn_analysis_shown_in_Figure_6C
Genes (437): C3, COLGALT1, FGR, OARD1, MYOC, NTRK3, ADGRG6, OLR1, GNPAT, CXCR2, ARSA, SOAT2, COX6B1, STK24, PLCG2, COX6A1, ABCC3, ABCC2, NR3C1, PRKCSH, YWHAG, AKT1, MT-CO1, MYCBP, CTDSP1, MAN2B1, F5, MYH14, PF4, SEC63, CX3CL1, FOS, APP, SMPD2, AGPAT5, PRKCI, CRYGC, RAB8A, NIPSNAP3A, MOGAT3, PKN1, PDGFB, BCAT1, LCLAT1, PPARG, MSMO1, FERMT2, AGPAT2, COX6C, CCNC, H4C4, ABCC9, PTPRC, IFIH1, NAT2, ADORA2B, TARBP1, GCNT1, GAK, CXCL10, PRTN3, CFTR, CBLC, TMTC3, THRB, DNAJC13, ABCC6, ADPRS, CXCL2, RTN4, DDIT3, B3GNT6, GPR50, WDR6, LOXL4, H4C6, SIAE, GABRR1, ATP6V0C, CX3CR1, PRKCE, CTSC, PRKCA, CBL, PPARA, TNS4, GABRR2, DNAJC5, MT-CO2, SCP2, BECN1, GPRC5A, MERTK, NSUN3, SEC24C, MRC1, SORBS1, RBBP4, KCNH2, ATP5PO, SRPK2, STK4, MACROD1, FBL, CCR4, HINT1, MAP3K8, CXCR1, GRAMD1C, ADGRG1, ADGRF1, PNP, HABP2, OSGEP, PCK1, CCL5, CTSG, CXCL8, CXCR5, BRD3, PLCD1, DNPH1, RFC1, LTBR, ATP6V1C1, BRD2, MAP2K7, MTARC1, PRKACG, CXCR6, NSUN5, NRDC, MYB, PPARD, OGA, BRD4, PRKCB, CCNO, KDM8, H4C12, ADGRG3, LBR, CTSK, INO80C, PLA2G15, KIT, CTBP2, HSP90AB1, GSDMD, AP2A2, PLCG1, FCER2, TM7SF2, MAP2K4, CROT, CYC1, UBC, MBL2, ACKR2, BIRC3, NOLC1, ELAVL3, CCL2, TNF, LTC4S, PIGO, NR3C2, GPRC5C, POFUT3, UBE2O, PLCB3, MPL, MET, FER, ELOC, VAPB, EIF3C, GSAP, PACSIN2, PKN2, TGM2, H4C9, DNAJC9, ZMYND8, CLEC4C, PSPH, CTSA, ABCC1, LPCAT3, ADGRG2, H4C5, COX5B, UBE2C, NOS1, UQCRB, POLR1C, POMGNT1, RAD23B, GNAO1, ABCC10, LY75, CXCL12, ADGRG5, HK3, CRK, CPT1A, BIRC2, COXFA4, PRCP, KITLG, PTPRR, BRDT, ROS1, GANC, BMP1, ABCC11, RORC, KMT2A, ALDOC, C1GALT1, PORCN, CPT2, JUN, CRAT, IGF1, NUDC, CCR10, PCMT1, TNNC1, YWHAZ, SMARCC1, RET, DGAT2L6, POTEE, TAOK2, TRDMT1, THPO, ERBB2, PRKCH, LTB, CHST4, CFLAR, ADORA1, CLEC7A, GPRC5B, ANKRD52, CHAT, PRKCD, MOS, DNAJC10, H3C13, CCR1, DNAJC7, NSUN6, CCL17, ABCC8, MGMT, LCK, PPIC, CCR3, CXCR3, VEGFC, PGC, CSF1R, ADGRD1, PGR, AURKC, PCLAF, HLA-C, FTO, PIP4K2A, KCNC1, MOGAT2, H4C2, NCS1, FYN, PKN3, PRKACB, CXCR4, HCFC1, PRKACA, STK3, ADORA2A, ACKR3, PLCB1, SOAT1, PRKCG, GGCT, FGFR1, AWAT2, PRKD1, AWAT1, CYCS, MACROD2, LPCAT1, PLA2G4C, TFB2M, PTPRO, ABL1, ICMT, GUCY2C, DGAT2, H4C16, CD209, RFC4, MARCKS, CLEC4M, MAPK9, UGT1A3, HRAS, H4C8, MAP1LC3C, NR2C1, CSK, LTF, EGFR, PCIF1, COX4I1, GPAT3, ASGR1, CTRB1, COX5A, ERBB4, RFC5, FES, SRC, MBOAT7, HCCS, LIPC, CLEC6A, HSP90AA1, H4C11, FGF23, INF2, YES1, THRA, ABCC5, REL, ENO1, GDA, MBOAT1, CYP1A1, UQCRC2, GPRC5D, PTPRCAP, MYC, UQCRC1, CCL7, SC5D, PARP1, CPT1B, ACHE, CCR8, ITGA3, COX15, NPR3, CA2, RACK1, CCL11, SMC4, COX14, PRKD3, PAK2, S100A11, B3GNT3, PSAP, MT-CO3, ACOX1, SLCO1B1, CCL22, PROC, NME2, ERBB3, CCR2, MTARC2, H4C3, NPPA, GPAT4, PFKP, NLRP1, H4C13, CCR6, RFC2, MARK3, POLD3, UQCR10, LRAT, MYLK3, MBOAT4, NSUN2, SMARCC2, NOP2, CD207, MARK1, AGPAT1, COG2, CTRC, TRAP1, RAF1, MRM1, PRKCQ, OGT, NR2C2, CDK9, PRKCZ, KCNC2, MAPK10, UCHL5, LMNA, ADORA3, CD69, FIBCD1, SHH, COMT, MTHFD1, SSU72, CLEC4E, ABCC4, PLA2R1, CCR7, CCR9, RFC3, YWHAB, GRIA3, CCR5, PPP2CA, APOC3, DGAT1, MAPK8, AR, TNC, AGRN, SMG1, CCRL2, GPRC6A, HSP90B1, KRAS

Column: Table1.xlsx-Table_S9-Unnamed_1
Genes (570): FLNA, PSMB8, KCNK3, EDNRB, EDNRA, PDE8B, PF4, SOD1, FARSA, BRAF, ESR2, IL6, ITGA2, CCNH, PRKCA, PLOD1, CSF2, KL, APOE, GCH1, FGFR3, PRKG1, AGTR1, NLRP3, TREM2, F5, PTPN11, RNASET2, NOX4, PPARA, P4HA1, CETP, SMAD3, CSF3, ACE, FOXE3, NOS3, CASR, NT5E, DMP1, RAF1, MT-ATP8, PIK3CB, ENTPD1, GNA14, PECAM1, TNXB, ZBTB20, VCP, SMIM19, TGFB1, FGF8, PIK3CA, APP, GRN, VEGFA, NOTCH4, VPS13A, SLC2A1, SAMHD1, PEX7, VHL, SOD2, ITGB3, ACVR1, GALC, TIMP3, CLPB, VDR, PIEZO1, RBPJ, WRN, TGFB2, JAG1, PARK7, FZD4, NFE2L2, EFEMP2, RNASEH2B, FGFR2, MAPK1, ALOX12B, DNAH8, FAS, CXCL10, SMAD6, COL4A2, REN, APOLD1, S1PR1, ATRIP, TAGLN, CCM2, HRAS, NRAS, TRPV4, SERPINC1, SMAD2, MT-ND1, KLF2, CCN2, APOA2, SKI, CTSH, LEMD3, CTSB, FGF23, RNASEH2C, SERPINA1, CA2, LDLR, CRP, LOXL3, HEY2, NR3C2, THBD, SLC46A1, ITM2B, ARSA, IL1B, SUCLA2, FBN1, CD36, BCL2, FLT1, RASA1, SAMD9, PCSK9, ALB, WDR45, PRKN, AOC3, SERPINE1, COL11A1, HMOX1, MTOR, SMAD4, THBS1, PSEN1, NF1, PXDN, TGFBR2, CXCL8, CHMP2B, LOX, GFAP, PRTN3, SELP, FOS, CYBA, DDR2, MMP9, SNCA, SLC20A2, OCLN, JAM2, FAT4, KDR, PTH1R, ACTB, SOS1, BMP4, IDH1, F3, TAB2, TARDBP, PCDH12, PPARG, LPL, ABCC2, POLG, IL1A, CALCA, DCN, GNAS, POSTN, AP1S2, FAM20C, NRROS, HTRA1, MMP1, VTN, CTSD, CNN1, PSAP, GJA4, RNF213, MPO, JAK2, PET100, TGFB3, CMPK2, WT1, MAT2A, GATA6, PRNP, LMNB1, AIF1, TYMP, ARHGAP31, PLG, TNFRSF11A, CDH5, ADA2, ATP7A, APOH, ABL1, ELN, MAP3K3, F13A1, HMGCR, DSP, ERCC2, TLR4, IL13, ANKH, MMP14, IGF2, MME, PTCH1, DOCK6, GNA11, CCL2, GAS6, OLR1, LIPA, RNF125, PTH, PIK3R1, GATA2, BDNF, CYBB, GLA, PSEN2, CD44, RBBP8, ACVRL1, RUNX2, VCL, GBA1, B2M, LRP5, CXCL12, NOTCH3, ANGPT1, KNG1, BGN, TGFBR3, MAP2K2, IGFBP3, MFN2, PIK3CG, SETD2, LPA, ITGAM, GLMN, NOTCH2, SP1, GJA5, CBS, EPAS1, MAP2K1, SMAD9, SHOC2, TERT, SMPD1, PLA2G6, KRIT1, SYK, TNFRSF21, RNASEH2A, MFAP5, EBP, MET, AHSG, ZMPSTE24, ERCC8, TNFRSF11B, FAR1, TMEM126B, TCIRG1, PAH, HSPG2, FBLN5, BMP2, SPP1, FLT4, PRKACA, HMGB1, RAC1, KEAP1, PKD2, TEK, NKX2-5, PDCD10, TH, MTHFR, ECM1, IDH2, TNFSF15, CD34, HSP90AA1, VCAM1, IL1RN, ABCD1, ENG, PTEN, CCBE1, STAT2, CSF1, PKD1, VEZF1, PCNA, BMPR2, ICAM1, EOGT, MAPT, IBSP, ISG15, INS, SLC39A13, C1R, GJC2, MMP13, SRF, CFH, VWF, COL18A1, MSX2, NPPB, SLC2A10, CXCR4, TBX1, ESR1, PPT1, FGF1, TYROBP, ELAC2, ALPL, KRAS, DSG1, PAX6, FGFR1, FOXO1, POT1, TINF2, ATP7B, AGER, CREB1, PDGFB, VEGFD, MFF, PHEX, ERCC6, SUFU, HLA-DQA1, SQSTM1, XDH, NOTCH1, CDKN2A, SERPINF1, CCND1, MAPK3, GALNT3, SMO, IFNG, ADAR, MGP, HLA-DQB1, PDGFRB, TIMMDC1, BGLAP, ANXA5, SDHB, EPO, IGF1, MYORG, ESAM, LZTR1, VEGFB, IFNA1, LYN, MYLK, MAPK8, EGF, CAV1, PPFIBP1, MAPK14, AGT, USP18, SMARCB1, DLL4, SORL1, TNFSF12, SLC20A1, JUN, ERBB2, JAM3, SPARC, NAA60, PINK1, TRPM6, APOA1, GGCX, FBN2, ACTA2, COL2A1, TREX1, PEX5, STAT3, PLAUR, SOST, MED12, ENPP1, PFAS, COL3A1, MEFV, LEP, ATR, PON1, FGF2, TNF, NPC1, FN1, NPC2, CFTR, F2, HIBCH, BMP6, ITGB2, CYP1B1, CYP27B1, PTK2, TSC2, SCARB2, CTRC, PAPSS2, MAPK10, ADA, PLAU, CTC1, STAT1, NFKB1, EP300, ABCA1, APOB, VEGFC, RIGI, KARS1, XPR1, FARSB, EDN1, EPHB4, PGF, GNAQ, IFIH1, TNFSF11, XYLT2, NTRK1, GSN, BORCS6, PROC, ABCC6, TIMP2, TNFRSF1A, STN1, SPINK1, COL5A2, PANK2, TSPAN12, EIF2AK3, TTR, IL18, DHCR7, ATM, PLAT, SOX9, SRC, CDKN1A, TGFBR1, MYOCD, PTGS1, MDM2, MMP3, CSF1R, GATA5, LMNA, ELMO2, CTNNB1, XYLT1, HGF, COX10, BMP7, SIRT1, KIT, NFKBIA, NDP, CAT, CD40, COLGALT1, DCHS1, LRP1, MYH11, MT-ATP6, ITGB1, NOS2, IL4, ROBO4, IGF1R, INSR, COL1A2, EGFR, CASP3, PDGFRA, GJA1, TP53, ATP13A2, NPPA, PRKAR1A, NR3C1, AKT1, CACNA1C, SLC34A3, AXL, COL1A1, SMARCAL1, CELSR1, DAG1, PTGS2, ADM, LSM11, ANGPT2, MMP2, VIM, COL5A1, CLDN5, ELANE, COL4A1, MYC, TIMP1, GDF2, GATA4, NHP2, PDGFA, ACP5, FGA, SPRED1, CST3, TMEM107, TUG1, LBR, RELA, ALPP, CD4, CD40LG, EGR1, XRCC4, RHOA, NF2, HIF1A, TSC1, IL10, SELE, NR4A3, FGB, BSG, ADIPOQ, PLCG1, SLC34A1, KIF11

Column: Table1.xlsx-Table_S9-Unnamed_2
Genes (53): LMNA, CTRC, NR3C2, PDGFB, CFTR, PPARA, KIT, RAF1, APP, MET, F5, COLGALT1, CXCL8, PRKACA, NPPA, PRTN3, OLR1, CSF1R, ABL1, FGFR1, CXCR4, ABCC2, PSAP, IGF1, HRAS, EGFR, NR3C1, VEGFC, MAPK8, HSP90AA1, PRKCA, CA2, LBR, CCL2, PPARG, ABCC6, JUN, PLCG1, KRAS, AKT1, SRC, FGF23, CXCL10, PROC, ARSA, MYC, PF4, CXCL12, FOS, TNF, ERBB2, IFIH1, MAPK10
